Paper: PMC12155441
Source: Rummagene, which extracts columns of genes from supplementary tables. Genes are given as human symbols even where the study used another organism, and not in the table's order.

Column: ijms-26-05395.nxml-Table_4-Unnamed_0
Genes (6): CFI C2 C5 C3 C4A MBL2
